Source: Rummagene, which extracts columns of genes from supplementary tables. Genes are given as human symbols even where the study used another organism, and not in the table's order.

Genes (308): ACSL3, ACTA2, ACTBL2, ADAM19, ADAMTS9, ADI1, ADRB2, AFP, AIG1, AJUBA, ALCAM, ALPK2, AMIGO2, AMOTL2, ANK1, ANKRD1, ANKS1B, ANLN, ANO4, ANXA3, AP1M2, APOBEC3B, ARHGAP11A, ARHGAP18, ARHGAP22, ARHGAP29, ARSJ, ASB9, ASPM, ATF7IP, AURKA, AURKB, BAMBI, BDNF, BORA, BPGM, BUB1, CAVIN2, CCDC107, CCDC81, CCDC85C, CCDC9B, CCNA2, CCNB1, CCNB2, CCND1, CD274, CDC25C, CDCA3, CDCA8, CDH13, CDKN2B, CENPA, CENPF, CENPH, CEP55, CGNL1, CHST7, CKAP2L, CKMT2, CKS2, CLDN22, CNIH3, CNN1, COL4A5, COL4A6, COTL1, CRHBP, CRIM1, CTNNAL1, CYS1, CYTL1, DAB1, DCBLD2, DEPDC1, DEPDC1B, DHCR7, DIAPH3, DKK1, DLG1, DLGAP5, DOCK2, DOCK5, DRAXIN, DUSP4, EBP, EDN1, EGF, EML6, EN1, ERRFI1, FADS2, FAHD2A, FDFT1, FDPS, FGF5, FLG, FOSL1, FOXD1, FOXF1, FOXN3, FREM2, FSTL1, GABRG3, GAS6, GATA6, GBP5, GDPD5, GLS, GOPC, GPR18, GREM1, GRIA1, GRPR, HACD1, HDAC9, HEG1, HJURP, HLF, HMGA1, HMGCS1, HMMR, HOXB2, HOXB3, HOXB5, IDI1, IER3, IFFO2, IGF2, IGFBP4, IGFBP6, IL18, IL6, INA, INSIG1, IRX1, IRX3, ITGA3, IVNS1ABP, KATNBL1, KCNH1, KCNH2, KCNJ2, KCNJ6, KCNK1, KCNK2, KDR, KIF18A, KIF20A, KIF20B, KIF23, KIF2C, KIFC1, KIRREL3, KLF7, KNSTRN, KRT18, KRT80, LAYN, LBH, LDB3, LDLR, LIX1, LMO7, LPCAT2, LPIN1, LPP, LRATD2, LRP8, LRRC3, LYPD6, LYPD6B, MALT1, MARCHF4, MATN2, MBP, MCAM, MELK, MFAP5, MICAL3, MICB, MMP10, MROH1, MSMO1, MTCL1, MTFR2, MYC, MYO10, NANOS1, NCEH1, NDC80, NDE1, NDUFS2, NEBL, NECTIN3, NEFL, NEFM, NKX6-2, NMNAT2, NREP, NRK, NT5E, NTF3, NTN4, NUF2, NUSAP1, OCA2, OLFML3, OXTR, PALM2AKAP2, PBK, PBX3, PCSK9, PDCD1LG2, PDE1C, PDGFB, PDLIM1, PDLIM7, PHLDA2, PICALM, PIMREG, PITPNM3, PKIB, PLA2G3, PLAUR, PLEKHG4, PLK2, PNPLA3, POLR1E, PPM1K, PRELID2, PRKAG2, PROCR, PRPS1, PRR11, PRR5L, PSG5, PTGER4, PXYLP1, RAB32, RACGAP1, RAPH1, RARB, RGS20, RGS5, RMDN2, RNF144B, RPL27A, RPRM, RRAS2, RSPO3, RYR2, SACK1D, SCD, SCNN1A, SELPLG, SH3GL2, SH3RF2, SHC4, SHISA9, SIX4, SKA1, SLC35F3, SLC6A6, SLFN12, SLIT3, SMURF2, SNX5, SOX3, SPAG5, SPC25, SPCS3, SPDL1, SPEG, SPP1, SRPX, SRPX2, SSH1, STARD4, STK17A, STK26, SYNJ2, SYNPO2L, SYTL5, TACR1, TBC1D9, TDP1, TGFBR1, TGM2, THBS1, TM4SF18, TMEM132B, TMEM71, TMX3, TNNC1, TOM1L2, TOP2A, TPM1, TSPAN18, TTK, UACA, UBE2S, UBE2T, UCP2, UGCG, UXS1, VSIR, WEE1
Column: oncotarget-08-14860-s002.docx-0-gene_symbol
Caption: control and cholesterol synthesis, suggesting that they might be coordinately regulated (Figure 5B and **Supplementary Table 1**)

Paper: PMC5362450
